Gene lists read by software from the paper's tables and supplementary files (Rummagene). Names were converted to human gene symbols, whatever the organism studied; row order is not kept.

Genes (1188): A2M, AAK1, ABCA1, ABCA2, ABCD1, ABHD17B, ABHD4, ABHD6, ACAD11, ACADVL, ACP3, ADAMTS10, ADAMTS14, ADAMTS5, ADAMTS8, ADARB1, ADCY6, ADD3, ADGRA2, ADGRA3, ADGRF1, ADGRL1, ADNP, ADORA2A, ADRB1, ADRB2, ADSS1, AFF3, AGFG1, AGMAT, AGRN, AGTRAP, AHNAK, AKAP13, AKAP17A, AKAP7, AKNA, AKTIP, ALDH1A3, ALG2, ALKBH6, ALOX5AP, AMACR, AMER1, AMPD2, AMZ2, ANAPC16, ANK2, ANKHD1-EIF4EBP3, ANKLE1, ANKMY2, ANKRD11, ANKRD13B, ANKRD18A, ANKRD18B, ANKRD27, ANKRD30BL, ANKRD44, ANKRD52, ANKRD9, ANP32B, ANXA11, ANXA8, AP2M1, APAF1, APBB1IP, APH1B, APOBEC3G, APOBR, APOL4, AQP3, AR, ARFGAP3, ARGLU1, ARHGAP1, ARHGAP17, ARHGAP23, ARHGAP25, ARHGAP31, ARHGAP44, ARHGEF3, ARHGEF6, ARL6IP6, ARLN, ARMC2, ARMCX3, ARRB1, ARRDC3, ARTN, ASAP2, ASIC1, ASPHD2, ASPNAT, ATG4A, ATIC, ATL1, ATOSB, ATP10A, ATP10D, ATP11A, ATP1B1, ATP2B2, ATP2B4, ATP5MG, ATP6V1B2, ATP6V1C2, ATP6V1E1, ATXN2, ATXN2L, AXL, B3GALT4, B3GNT2, B3GNT8, BAHCC1, BAIAP2, BATF3, BAZ1B, BCL11A, BCL2, BCL9L, BCR, BEGAIN, BET1, BEX1, BIK, BLZF1, BMP8B, BNIP3L, BORCS7, BPGM, BRD3, BTG1, BTN2A2, BTN3A1, C1orf50, C20orf96, C21orf91, C3orf80, CA2, CA5B, CACNB1, CACNB3, CADM1, CALCOCO2, CALU, CAMK1, CAMKK1, CAMKK2, CAP1, CARD10, CARD9, CASP2, CASP3, CASP7, CASP9, CBFA2T3, CBX6, CCDC163, CCDC186, CCDC34, CCDC85C, CCDC86, CCDC90B, CCL24, CCN2, CCNA1, CCND2, CCNDBP1, CCNH, CCNI, CCNK, CCPG1, CCR2, CCRL2, CD1D, CD209, CD226, CD300A, CD38, CD44, CD58, CD68, CD83, CD86, CDC14B, CDC25C, CDC42EP1, CDC42EP3, CDC42EP4, CDC6, CDHR1, CDK14, CDK17, CDK2AP2, CDK5R1, CDKL1, CDKL4, CDS2, CEACAM21, CEBPD, CENPA, CENPI, CEP41, CEP68, CEP70, CEP85L, CFH, CHI3L1, CHPF, CHRFAM7A, CHRNA6, CHST12, CHST13, CHST2, CHSY1, CIC, CIITA, CISH, CLCF1, CLDND1, CLEC2D, CMIP, CMTM7, CNPY4, COG3, COL27A1, COL8A2, COLGALT1, COMMD8, COQ10B, COQ8A, COX20, CPNE3, CPOX, CPVL, CRLF2, CRPPA, CRTC1, CSF1R, CSPG4, CTDNEP1, CTNNA1, CTSL, CXCR3, CXCR4, CYB561, CYP46A1, CYRIA, DBN1, DBNDD1, DCAF4, DDN, DEGS2, DERL2, DGAT2, DHRS11, DHRS3, DHX33, DIAPH1, DIRAS1, DKK2, DLD, DLGAP5, DLX3, DLX5, DNAJB2, DNAJB4, DNAJB5, DNAJB9, DNAJC3, DNM1, DOCK4, DOCK6, DOK3, DORIP1, DPYSL3, DSC2, DTNBP1, DTX4, DUSP19, DUSP22, DUSP7, DUSP8, E2F5, EDEM2, EEF1AKMT4, EEF2K, EEF2KMT, EEFSEC, EEIG1, EEPD1, EFNA5, EGR1, EIF2AK3, EIF5B, ELK4, ELL2, ELOVL3, EMC3, EMILIN1, ENG, ENO3, ENTPD7, ENTREP3, EPB41L4B, EPHA1, EPHB2, EPHB3, EPHB4, ERBB4, ERLEC1, ERLIN1, ERMAP, ERN1, ERO1B, ERP27, ERRFI1, ETFDH, ETS1, ETV4, EXO1, F3, FADS3, FAM110B, FAM114A1, FAM156A, FAM20C, FAM216A, FAM234B, FAM43A, FAM53B, FAM86B1, FANK1, FAT1, FBRSL1, FBXL13, FBXL3, FBXL4, FBXO41, FCER2, FCGBP, FCGR2B, FCGR2C, FCHO1, FDX1, FGD6, FGL2, FGR, FHL1, FICD, FIG4, FJX1, FKBP11, FKBP14, FKBP2, FLNC, FLRT1, FMNL1, FNBP1L, FOS, FOSL2, FOXF2, FOXO1, FOXO4, FOXP4, FOXRED2, FRK, FRMD3, FRMD4A, FSIP2, FUCA1, FUNDC1, FURIN, FUT4, FYB1, FYN, FYTTD1, FZD1, FZD7, GABARAPL1, GABBR1, GABRA4, GALM, GALNT18, GALNT4, GAREM1, GAS7, GATA2, GATAD2B, GBE1, GBP2, GBP5, GCNT1, GEMIN5, GFM2, GFPT1, GGT5, GIMAP6, GK, GLI2, GLT8D1, GMFG, GMPPA, GMPPB, GNA15, GNG2, GNG4, GNRH1, GOLGA5, GOLGA8H, GOLGA8O, GOLIM4, GOLPH3L, GOLT1B, GORASP2, GPA33, GPAT3, GPR146, GPR183, GPR65, GRAMD4, GRK3, GSAP, GSE1, GSN, GSTO1, GUCY1A2, H6PD, HAS3, HAVCR2, HBP1, HCFC1, HCK, HDAC6, HDAC9, HEATR5A, HEBP1, HERPUD1, HES1, HFE, HGF, HIP1, HIP1R, HIPK2, HIVEP2, HIVEP3, HK2, HLA-DOB, HMGA2, HNRNPD, HNRNPLL, HNRNPUL2, HOMER2, HOMER3, HOXA10, HOXC4, HP, HPDL, HPSE, HRH2, HS6ST1, HSD11B1, HSD17B4, HSH2D, HSPA13, HTR7, HTRA1, HTRA3, HUNK, HYOU1, IAH1, IBTK, ICAM2, ICAM5, ICOSLG, IDH1, IDNK, IFIT1, IFRD1, IFT56, IFTAP, IGF2BP1, IGF2BP2, IGFLR1, IGSF10, IKBIP, IKZF3, IKZF4, IL10RA, IL12RB1, IL15RA, IL18R1, IL21R, IL2RB, IL4I1, IL4R, IL6R, IL7R, ILK, IMPA2, INF2, INPP4A, INPP5D, IPO13, IQSEC1, IQSEC3, IRF2, IRF4, IRF5, IRS2, ISM1, ISY1-RAB43, ITCH, ITFG1, ITGAE, ITGAV, ITPR3, ITPRIPL1, JADE2, JAG1, JCAD, JPH2, JUNB, JUND, JUP, KAZALD1, KAZN, KCNA3, KCNAB2, KCNE1, KCNF1, KCNG1, KCNJ14, KCNN2, KCTD13, KCTD7, KDM6B, KIAA0513, KIF13B, KIF17, KIF20A, KIF21B, KIF26B, KIT, KITLG, KLC4, KLF10, KLF11, KLF15, KLF16, KLF2, KLHL5, KMT2D, KPTN, KSR1, KTN1, LAIR1, LAIR2, LAMB3, LARP1, LARP4, LBH, LCAT, LCP2, LDHD, LGALS3, LHFPL2, LIMS1, LLGL2, LMAN1, LMBR1L, LMBRD1, LOC102723475, LPAR1, LPAR6, LPCAT1, LPO, LPXN, LRP5, LRRK1, LYSMD1, LYSMD3, LYZ, LZTS1, MAGED2, MAN1C1, MANF, MANSC1, MAP2K5, MAP7, MARCKS, MAST1, MAT2A, MBTPS2, MCEE, MDC1, MEF2C, MEF2D, MEGF9, MEIOC, MFSD2A, MGLL, MGST2, MICAL2, MIEF2, MIPOL1, MIS12, MLKL, MLXIP, MNT, MOCS2, MOSPD1, MPC2, MPEG1, MPP1, MPV17L, MROH7, MRTFA, MRTFB, MSC, MSMO1, MSRB2, MSRB3, MT-ND5, MTERF4, MTSS2, MTUS1, MUC1, MYADM, MYBL1, MYBPH, MYC, MYCL, MYDGF, MYO18A, MYO1B, MYO1E, MYO7A, MYOF, MYORG, MYPOP, N4BP2L1, NACC2, NAF1, NATD1, NBEAL2, NCOA6, NCOR2, NDFIP2, NEUROG3, NFATC2, NFIC, NFIX, NHSL1, NHSL2, NINJ2, NIPSNAP1, NIT1, NKD2, NOD2, NOG, NOL4L, NOTCH1, NPDC1, NPIPA5, NPIPB3, NPIPB4, NPIPB5, NPIPB9, NPTXR, NQO1, NQO2, NR1D1, NR1D2, NR2C1, NR4A1, NRBF2, NRP1, NRROS, NT5DC3, NTRK1, NTSR1, NXPE3, OARD1, OAS1, OAS2, ODF2L, ONECUT2, OR4F17, OSGIN1, OSM, OSR2, OSTC, OSTF1, P2RX7, P2RY11, P2RY2, P2RY8, PABPC1, PACS1, PACSIN3, PAK3, PAPSS2, PATL1, PAX6, PCBP2, PCDH9, PCED1B, PCLO, PCMTD1, PCTP, PDCD4, PDE3A, PDE4A, PDE4D, PDE7A, PDE8A, PDIA4, PDIA6, PDLIM5, PDP1, PDP2, PDZD7, PECAM1, PECR, PELI3, PER1, PFKM, PGM3, PHACTR2, PHACTR3, PHLDA1, PHLDB1, PIEZO1, PIK3AP1, PIK3C2A, PIK3CB, PIK3R6, PIM2, PIP4P2, PITPNB, PKD1, PKD2, PKNOX2, PLAGL2, PLAU, PLBD2, PLD2, PLD6, PLEK, PLPP5, PLPPR2, PLTP, PLXNA1, PLXNB1, PML, PNPLA8, PNRC2, PODXL, POLD4, POLR1B, POLR1G, POLR2A, POLR2J2, POLR3GL, POLR3H, POM121C, PON2, POU2F2, PPAN-P2RY11, PPARGC1B, PPDPF, PPFIA4, PPM1E, PPM1K, PPP1R12B, PPP1R14C, PPP2R2A, PPRC1, PRAM1, PRDM1, PRDM15, PRG2, PRKAB2, PRKACA, PRKCE, PRKD2, PRL, PRMT2IP, PROSER3, PROX1, PRPF19, PRR14, PRR5L, PRRC2A, PRRT3, PRRT4, PRSS12, PSD3, PSMC2, PSTPIP2, PTAFR, PTGES3L, PTGIR, PTGS1, PTK2B, PTPN14, PTPN22, PTPN3, PTPN9, PTPRC, PTPRE, PTPRF, PTX3, PUM2, PUS1, R3HCC1, R3HDM1, R3HDM2, RAB11FIP3, RAB27A, RAB31, RAB33A, RAB3D, RAB4A, RAB7B, RAB8B, RAET1E, RAPGEF2, RARA, RARG, RASA1, RASA4B, RASD1, RASGRP2, RASL11B, RASSF4, RAVER1, RCAN1, RCAN3, RCHY1, RCOR2, RECK, REPIN1, REXO1, RFFL, RFX7, RFX8, RHBDF2, RHOBTB1, RHOC, RHOF, RHOQ, RIC1, RIN1, RIN3, RINT1, RIPK1, RIPK3, RIPOR1, RIPOR2, RIT1, RNF141, RNF144A, RNF145, RNF170, RNF187, RNF24, RNF44, RNF5, RNFT2, ROBO3, ROS1, RPS27L, RPS6KA2, RPS6KA5, RRAGD, RRS1, RSPH3, RTN4, RTN4R, RUBCN, RUNX3, RWDD2A, RXRA, S100A11, S1PR3, S1PR5, SAMD10, SAMD11, SAMD8, SAMSN1, SAMTOR, SAR1A, SAT1, SCAF4, SCAMP4, SCHIP1, SCPEP1, SDC4, SDF2L1, SEC11C, SEC23A, SEC61G, SEL1L3, SELENON, SELENOS, SELENOW, SELPLG, SEM1, SEMA3G, SEMA4A, SEMA6A, SEMA7A, SEMG1, SEMG2, SEPSECS, SERINC5, SERPINB1, SERPINB9, SERPINI1, SERTAD2, SESN3, SESTD1, SETD1A, SF3A2, SFXN3, SGTB, SH2D3C, SH2D4A, SH3BP5, SH3PXD2A, SHANK1, SHISA2, SHISA7, SHISAL1, SIMC1, SIPA1L1, SIRPB2, SIX4, SKI, SLA, SLC10A7, SLC12A3, SLC12A4, SLC16A10, SLC16A9, SLC17A5, SLC19A1, SLC1A3, SLC22A23, SLC25A19, SLC26A6, SLC27A3, SLC29A1, SLC29A2, SLC2A1, SLC2A14, SLC33A1, SLC35B1, SLC35B4, SLC35E3, SLC36A1, SLC39A1, SLC39A7, SLC41A2, SLC44A1, SLC50A1, SLC68A1, SLC7A1, SLC7A11, SLC7A5, SLC8A1, SLC9C2, SLCO3A1, SLCO4A1, SLFN11, SLITRK5, SLX1A, SLX1B, SMCO4, SMG7, SMIM12, SMIM24, SMIM3, SMOX, SMPD3, SMPDL3A, SNAP29, SNRNP35, SNRPD1, SNURF, SOBP, SOCS1, SOCS6, SOX12, SOX18, SP2, SPAG5, SPCS3, SPEN, SPI1, SPNS2, SPON2, SPTBN2, SPTSSA, SQLE, SRM, SRP19, SSR2, ST18, ST3GAL4, STARD4, STAT3, STAT4, STAT5A, STC2, STK39, STON1, STX11, STX5, SUCNR1, SULT1B1, SVBP, SYNPO2, SYT2, TAB1, TAF15, TAF4B, TANC2, TASL, TATDN2, TBC1D10A, TBC1D13, TBXA2R, TCEAL8, TCF23, TCP11L1, TEF, TENT5A, TERF2, TERT, TET3, TFAP2A, TGFA, TGFB2, TGFBI, TGIF2-RAB5IF, TGM5, THRA, THSD7A, TIAM1, TICAM1, TIFAB, TLE1, TLE3, TLE4, TLN2, TMC6, TMED7, TMEM107, TMEM120B, TMEM121B, TMEM135, TMEM156, TMEM201, TMEM263, TMEM266, TMEM267, TMEM39A, TMEM53, TMEM71, TMEM86B, TMEM9, TMSB4X, TMT1A, TNFRSF10A, TNFRSF11A, TNFRSF13C, TNFRSF19, TNFSF10, TNFSF14, TNIP1, TNPO2, TNRC18, TNS1, TOP1, TP53I11, TPCN1, TPM3, TPP1, TPST1, TRANK1, TREM2, TREML1, TRERF1, TRIB1, TRIM14, TRIM36, TRIM69, TRIM9, TRMT1L, TRPM2, TRPM4, TRPS1, TSPAN32, TSPOAP1, TSPYL2, TTL, TTLL1, TTYH2, TUBA8, TWNK, TXNDC11, TYMP, UBE2F, UBE2Q2, UBE2T, UBL3, UFL1, ULBP2, ULK1, UNC119, UNC5B, UNCX, UPB1, UPK3BL1, USB1, USP14, USP18, USP31, USP36, UTP4, UTRN, VAPA, VAV3, VCAN, VDR, VIT, WAPL, WDR4, WDR45, WIZ, WNT10B, WNT7B, WT1, WWC1, XAF1, XPO5, XYLT1, YIPF5, YPEL2, YPEL5, ZBED3, ZBTB22, ZBTB38, ZBTB44, ZBTB7A, ZC3H3, ZC3H6, ZDHHC13, ZDHHC14, ZDHHC18, ZDHHC2, ZDHHC23, ZER1, ZFHX3, ZFP69B, ZNF20, ZNF219, ZNF230, ZNF276, ZNF296, ZNF347, ZNF385A, ZNF395, ZNF449, ZNF507, ZNF512B, ZNF555, ZNF556, ZNF618, ZNF672, ZNF804A, ZNF821, ZNF865, ZSCAN31, ZYX
Column: 41598_2020_59469_MOESM2_ESM.xlsx-NR4A1_vs_GFP_adj_pval_0_05-Gene
Caption: Supplementary information 2

Genes (579): ABCA1, ABCA2, ABCD1, ABHD4, ABHD6, ACAD11, ACP3, ADAMTS14, ADAMTS5, ADAMTS8, ADCY6, ADD3, ADRB2, ADSS1, AGMAT, AKAP13, AKNA, ALDH1A3, ALOX5AP, AMACR, AMER1, AMPD2, ANKLE1, ANKRD13B, ANKRD27, ANKRD44, ANKRD52, ANXA8, APAF1, APH1B, APOBR, APOL4, AQP3, AR, ARFGAP3, ARHGAP23, ARHGAP25, ARHGAP31, ARHGEF3, ARMCX3, ARRB1, ARRDC3, ARTN, ASAP2, ASPNAT, ATOSB, ATP10D, ATP1B1, ATP2B2, AXL, B3GALT4, BATF3, BCL2, BCL9L, BEGAIN, BET1, BEX1, BIK, BMP8B, BNIP3L, BTG1, BTN2A2, C3orf80, CA2, CACNB1, CACNB3, CAMKK2, CARD10, CARD9, CASP7, CASP9, CCDC186, CCDC85C, CCDC86, CCL24, CCND2, CCNDBP1, CCNK, CCPG1, CCR2, CCRL2, CD209, CD226, CD300A, CD38, CD58, CD83, CD86, CDC25C, CDC42EP1, CDC42EP4, CDHR1, CDK5R1, CDKL1, CDS2, CENPI, CEP85L, CFH, CHPF, CHRFAM7A, CHRNA6, CHST13, CHST2, CHSY1, CIC, CISH, CLCF1, CLDND1, CLEC2D, CMIP, CMTM7, CNPY4, COL8A2, COLGALT1, COQ8A, COX20, CPNE3, CRLF2, CSF1R, CSPG4, CTNNA1, CTSL, CYB561, CYRIA, DBNDD1, DCAF4, DDN, DHX33, DKK2, DLGAP5, DNAJB2, DNAJB4, DNAJB5, DNM1, DOCK4, DOCK6, DOK3, DSC2, DUSP22, DUSP7, E2F5, EEF1AKMT4, EEF2K, EEF2KMT, EEPD1, EGR1, EIF2AK3, ELL2, EMILIN1, ENTPD7, EPHA1, EPHB2, ERBB4, ERLIN1, ERN1, ERRFI1, ETS1, FADS3, FAM110B, FAM114A1, FAM20C, FAM216A, FAM53B, FAM86B1, FAT1, FBRSL1, FBXO41, FCGBP, FCGR2B, FCGR2C, FCHO1, FGD6, FGL2, FHL1, FJX1, FKBP11, FLNC, FMNL1, FNBP1L, FOXF2, FOXO1, FOXO4, FOXRED2, FRMD3, FSIP2, FUCA1, FURIN, FUT4, FYN, FZD1, FZD7, GABARAPL1, GABBR1, GALNT4, GAS7, GBE1, GBP2, GBP5, GCNT1, GEMIN5, GK, GNA15, GNG4, GOLGA8H, GPA33, GPAT3, GPR183, GSAP, GUCY1A2, HAVCR2, HBP1, HDAC6, HDAC9, HFE, HGF, HIPK2, HK2, HLA-DOB, HNRNPUL2, HOMER2, HOMER3, HP, HPDL, HS6ST1, HSD11B1, HSH2D, HTRA1, HTRA3, HUNK, ICAM2, IFT56, IGFLR1, IL10RA, IL12RB1, IL15RA, IL18R1, IL2RB, IL4I1, IL4R, IL6R, IL7R, INPP5D, IPO13, IQSEC3, IRF4, IRF5, ISM1, ISY1-RAB43, ITGAV, ITPRIPL1, JAG1, JPH2, JUNB, JUP, KAZN, KCNA3, KCNAB2, KCNE1, KCNF1, KCNG1, KCTD7, KIAA0513, KIF13B, KIF20A, KIF21B, KIT, KLC4, KLF10, KLF11, KLF15, KLF16, KLHL5, KSR1, LARP1, LBH, LGALS3, LHFPL2, LLGL2, LMBR1L, LMBRD1, LOC102723475, LPAR6, LPCAT1, LPO, LPXN, LRRK1, LZTS1, MAGED2, MAN1C1, MAP7, MAST1, MAT2A, MEF2D, MEGF9, MGST2, MICAL2, MIEF2, MIPOL1, MNT, MROH7, MRTFB, MSC, MSMO1, MTSS2, MYADM, MYBL1, MYC, MYO1E, MYO7A, MYOF, NATD1, NCOA6, NCOR2, NEUROG3, NFIX, NHSL1, NIT1, NKD2, NOG, NOTCH1, NPDC1, NPIPA5, NPTXR, NQO1, NQO2, NR1D1, NR1D2, NRP1, NRROS, NTRK1, NTSR1, NXPE3, OAS1, OAS2, OSM, OSR2, P2RX7, P2RY11, P2RY2, P2RY8, PACS1, PACSIN3, PAPSS2, PCDH9, PCLO, PCMTD1, PDE3A, PDP2, PDZD7, PECAM1, PELI3, PER1, PHACTR3, PHLDA1, PHLDB1, PIEZO1, PIK3C2A, PIK3R6, PKD2, PLBD2, PLD6, PLEK, PLXNA1, PNPLA8, PODXL, POLR1B, POLR1G, POLR2A, POLR3H, PPAN-P2RY11, PPARGC1B, PPFIA4, PPM1K, PPRC1, PRDM1, PRKACA, PRL, PRMT2IP, PROX1, PRR5L, PRRT3, PRRT4, PSD3, PSTPIP2, PTAFR, PTGS1, PTPN14, PTPN22, PTPRC, PTPRF, PUS1, R3HDM2, RAB11FIP3, RAB31, RAB8B, RAET1E, RAPGEF2, RASA1, RASA4B, RASD1, RASGRP2, RCAN3, RCHY1, RCOR2, RECK, REPIN1, RFX7, RFX8, RHBDF2, RHOBTB1, RHOC, RHOF, RIN1, RIN3, RIPOR1, RIT1, RNF44, RPS6KA5, RRAGD, RRS1, RSPH3, RTN4R, RUBCN, RWDD2A, RXRA, S1PR3, S1PR5, SAMD10, SAMD8, SAT1, SDC4, SDF2L1, SEL1L3, SEMA3G, SEMA6A, SEMA7A, SEMG1, SEMG2, SERINC5, SERPINB1, SERPINB9, SERPINI1, SESN3, SESTD1, SGTB, SH2D4A, SHANK1, SHISA2, SHISAL1, SIPA1L1, SIX4, SLA, SLC12A3, SLC12A4, SLC16A10, SLC16A9, SLC19A1, SLC1A3, SLC22A23, SLC25A19, SLC26A6, SLC29A1, SLC29A2, SLC35B4, SLC35E3, SLC36A1, SLC41A2, SLC44A1, SLC7A1, SLC7A5, SLC9C2, SLCO4A1, SLITRK5, SLX1A, SMIM24, SMOX, SMPDL3A, SNAP29, SNRPD1, SOBP, SOX12, SOX18, SP2, SPAG5, SPNS2, SPON2, SRM, ST18, ST3GAL4, STARD4, STAT4, STC2, STON1, STX11, STX5, SUCNR1, SULT1B1, SYT2, TAF4B, TANC2, TASL, TBC1D10A, TCF23, TCP11L1, TEF, TENT5A, TERT, TET3, TFAP2A, TGFA, TGFBI, TGIF2-RAB5IF, TGM5, THRA, TIAM1, TIFAB, TLE4, TMEM107, TMEM120B, TMEM121B, TMEM201, TMEM263, TMEM71, TMEM86B, TMEM9, TMT1A, TNFRSF10A, TNFRSF11A, TNFRSF13C, TNFSF10, TNFSF14, TNPO2, TP53I11, TPP1, TPST1, TRANK1, TREM2, TREML1, TRERF1, TRIM14, TRIM36, TRIM69, TRMT1L, TRPM2, TSPAN32, TSPOAP1, TSPYL2, TWNK, TYMP, ULBP2, ULK1, UNC5B, USB1, USP31, USP36, UTP4, VCAN, VDR, VIT, WDR4, WNT7B, WT1, WWC1, XAF1, XPO5, XYLT1, YPEL5, ZBTB22, ZBTB38, ZER1, ZNF20, ZNF219, ZNF296, ZNF395, ZNF449, ZNF512B, ZNF555, ZNF556, ZNF821
Column: 41598_2020_59469_MOESM2_ESM.xlsx-NR4A1_and_DHE_p_0_05_1_5FC-Gene
Caption: Supplementary information 2

Genes (1174): A2M, AAK1, ABCA1, ABCA2, ABCD1, ABHD17B, ABHD4, ABHD6, ACAD11, ACADVL, ACP3, ADAMTS10, ADAMTS14, ADAMTS5, ADAMTS8, ADARB1, ADCY6, ADD3, ADGRA2, ADGRA3, ADGRF1, ADGRL1, ADNP, ADORA2A, ADRB1, ADRB2, ADSS1, AFF3, AGFG1, AGMAT, AGRN, AGTRAP, AHNAK, AKAP13, AKAP17A, AKAP7, AKNA, AKTIP, ALDH1A3, ALG2, ALKBH6, ALOX5AP, AMACR, AMER1, AMPD2, AMZ2, ANAPC16, ANK2, ANKHD1-EIF4EBP3, ANKLE1, ANKMY2, ANKRD11, ANKRD13B, ANKRD18A, ANKRD18B, ANKRD27, ANKRD30BL, ANKRD44, ANKRD52, ANKRD9, ANP32B, ANXA11, ANXA8, AP2M1, APAF1, APBB1IP, APH1B, APOBEC3G, APOBR, APOL4, AQP3, AR, ARFGAP3, ARGLU1, ARHGAP1, ARHGAP17, ARHGAP23, ARHGAP25, ARHGAP31, ARHGAP44, ARHGEF3, ARHGEF6, ARL6IP6, ARMC2, ARMCX3, ARRB1, ARRDC3, ARTN, ASAP2, ASIC1, ASPHD2, ASPNAT, ATG4A, ATIC, ATL1, ATOSB, ATP10A, ATP10D, ATP11A, ATP1B1, ATP2B2, ATP2B4, ATP5MG, ATP6V1B2, ATP6V1C2, ATP6V1E1, ATXN2, ATXN2L, AXL, B3GALT4, B3GNT2, B3GNT8, BAHCC1, BAIAP2, BATF3, BAZ1B, BCL11A, BCL2, BCL9L, BCR, BEGAIN, BET1, BEX1, BIK, BLZF1, BMP8B, BNIP3L, BORCS7, BPGM, BRD3, BTG1, BTN2A2, BTN3A1, CA2, CA5B, CACNB1, CACNB3, CADM1, CALCOCO2, CALU, CAMK1, CAMKK1, CAMKK2, CAP1, CARD10, CARD9, CASP2, CASP3, CASP7, CASP9, CBFA2T3, CBX6, CCDC163, CCDC186, CCDC34, CCDC85C, CCDC86, CCDC90B, CCL24, CCN2, CCNA1, CCND2, CCNDBP1, CCNH, CCNI, CCNK, CCPG1, CCR2, CCRL2, CD1D, CD209, CD226, CD300A, CD38, CD44, CD58, CD68, CD83, CD86, CDC14B, CDC25C, CDC42EP1, CDC42EP3, CDC42EP4, CDC6, CDHR1, CDK14, CDK17, CDK2AP2, CDK5R1, CDKL1, CDKL4, CDS2, CEACAM21, CEBPD, CENPA, CENPI, CEP41, CEP68, CEP70, CEP85L, CFH, CHI3L1, CHPF, CHRFAM7A, CHRNA6, CHST12, CHST13, CHST2, CHSY1, CIC, CIITA, CISH, CLCF1, CLDND1, CLEC2D, CMIP, CMTM7, CNPY4, COG3, COL27A1, COL8A2, COLGALT1, COMMD8, COQ10B, COQ8A, COX20, CPNE3, CPOX, CPVL, CRLF2, CRPPA, CRTC1, CSF1R, CSPG4, CTDNEP1, CTNNA1, CTSL, CXCR3, CXCR4, CYB561, CYP46A1, CYRIA, DBN1, DBNDD1, DCAF4, DDN, DEGS2, DERL2, DGAT2, DHRS11, DHRS3, DHX33, DIAPH1, DIRAS1, DKK2, DLD, DLGAP5, DLX3, DLX5, DNAJB2, DNAJB4, DNAJB5, DNAJB9, DNAJC3, DNM1, DOCK4, DOCK6, DOK3, DPYSL3, DSC2, DTNBP1, DTX4, DUSP19, DUSP22, DUSP7, DUSP8, E2F5, EDEM2, EEF1AKMT4, EEF2K, EEF2KMT, EEFSEC, EEIG1, EEPD1, EFNA5, EGR1, EIF2AK3, EIF5B, ELK4, ELL2, ELOVL3, EMC3, EMILIN1, ENG, ENO3, ENTPD7, ENTREP3, EPB41L4B, EPHA1, EPHB2, EPHB3, EPHB4, ERBB4, ERLEC1, ERLIN1, ERMAP, ERN1, ERO1B, ERP27, ERRFI1, ETFDH, ETS1, ETV4, EXO1, F3, FADS3, FAM110B, FAM114A1, FAM156A, FAM20C, FAM216A, FAM234B, FAM43A, FAM53B, FAM86B1, FANK1, FAT1, FBRSL1, FBXL13, FBXL3, FBXL4, FBXO41, FCER2, FCGBP, FCGR2B, FCGR2C, FCHO1, FDX1, FGD6, FGL2, FGR, FHL1, FICD, FIG4, FJX1, FKBP11, FKBP14, FKBP2, FLNC, FLRT1, FMNL1, FNBP1L, FOS, FOSL2, FOXF2, FOXO1, FOXO4, FOXP4, FOXRED2, FRK, FRMD3, FRMD4A, FSIP2, FUCA1, FUNDC1, FURIN, FUT4, FYB1, FYN, FYTTD1, FZD1, FZD7, GABARAPL1, GABBR1, GABRA4, GALM, GALNT18, GALNT4, GAREM1, GAS7, GATA2, GATAD2B, GBE1, GBP2, GBP5, GCNT1, GEMIN5, GFM2, GFPT1, GGT5, GIMAP6, GK, GLI2, GLT8D1, GMFG, GMPPA, GMPPB, GNA15, GNG2, GNG4, GNRH1, GOLGA5, GOLGA8H, GOLGA8O, GOLIM4, GOLPH3L, GOLT1B, GORASP2, GPA33, GPAT3, GPR146, GPR183, GPR65, GRAMD4, GRK3, GSAP, GSE1, GSN, GSTO1, GUCY1A2, H6PD, HAS3, HAVCR2, HBP1, HCFC1, HCK, HDAC6, HDAC9, HEATR5A, HEBP1, HERPUD1, HES1, HFE, HGF, HIP1, HIP1R, HIPK2, HIVEP2, HIVEP3, HK2, HLA-DOB, HMGA2, HNRNPD, HNRNPLL, HNRNPUL2, HOMER2, HOMER3, HOXA10, HOXC4, HP, HPDL, HPSE, HRH2, HS6ST1, HSD11B1, HSD17B4, HSH2D, HSPA13, HTR7, HTRA1, HTRA3, HUNK, HYOU1, IAH1, IBTK, ICAM2, ICAM5, ICOSLG, IDH1, IDNK, IFIT1, IFRD1, IFT56, IGF2BP1, IGF2BP2, IGFLR1, IGSF10, IKBIP, IKZF3, IKZF4, IL10RA, IL12RB1, IL15RA, IL18R1, IL21R, IL2RB, IL4I1, IL4R, IL6R, IL7R, ILK, IMPA2, INF2, INPP4A, INPP5D, IPO13, IQSEC1, IQSEC3, IRF2, IRF4, IRF5, IRS2, ISY1-RAB43, ITCH, ITFG1, ITGAE, ITGAV, ITPR3, ITPRIPL1, JADE2, JAG1, JCAD, JPH2, JUNB, JUND, JUP, KAZALD1, KAZN, KCNA3, KCNAB2, KCNE1, KCNF1, KCNG1, KCNJ14, KCNN2, KCTD13, KCTD7, KDM6B, KIAA0513, KIF13B, KIF17, KIF20A, KIF21B, KIF26B, KIT, KITLG, KLC4, KLF10, KLF11, KLF15, KLF16, KLF2, KLHL5, KMT2D, KPTN, KSR1, KTN1, LAIR1, LAIR2, LAMB3, LARP1, LARP4, LBH, LCAT, LCP2, LDHD, LGALS3, LHFPL2, LIMS1, LLGL2, LMAN1, LMBR1L, LMBRD1, LOC102723475, LPAR1, LPAR6, LPCAT1, LPO, LPXN, LRP5, LRRK1, LYSMD1, LYSMD3, LYZ, LZTS1, MAGED2, MAN1C1, MANF, MANSC1, MAP2K5, MAP7, MARCKS, MAST1, MAT2A, MBTPS2, MCEE, MDC1, MEF2C, MEF2D, MEGF9, MEIOC, MFSD2A, MGLL, MGST2, MICAL2, MIEF2, MIPOL1, MIS12, MLKL, MLXIP, MNT, MOCS2, MOSPD1, MPC2, MPEG1, MPP1, MPV17L, MROH7, MRTFA, MRTFB, MSC, MSMO1, MSRB2, MSRB3, MT-ND5, MTERF4, MTSS2, MTUS1, MUC1, MYADM, MYBL1, MYBPH, MYC, MYCL, MYO18A, MYO1B, MYO1E, MYO7A, MYOF, MYORG, MYPOP, N4BP2L1, NACC2, NAF1, NATD1, NBEAL2, NCOA6, NCOR2, NDFIP2, NEUROG3, NFATC2, NFIC, NFIX, NHSL1, NHSL2, NINJ2, NIPSNAP1, NIT1, NKD2, NOD2, NOG, NOL4L, NOTCH1, NPDC1, NPIPA5, NPIPB3, NPIPB4, NPIPB5, NPIPB9, NPTXR, NQO1, NQO2, NR1D1, NR1D2, NR2C1, NR4A1, NRBF2, NRP1, NRROS, NT5DC3, NTRK1, NTSR1, NXPE3, OARD1, OAS1, OAS2, ODF2L, ONECUT2, OR4F17, OSGIN1, OSM, OSR2, OSTC, OSTF1, P2RX7, P2RY11, P2RY2, P2RY8, PABPC1, PACS1, PACSIN3, PAK3, PAPSS2, PATL1, PAX6, PCBP2, PCDH9, PCED1B, PCLO, PCMTD1, PCTP, PDCD4, PDE3A, PDE4A, PDE4D, PDE7A, PDE8A, PDIA4, PDIA6, PDLIM5, PDP1, PDP2, PDZD7, PECAM1, PECR, PELI3, PER1, PFKM, PGM3, PHACTR2, PHACTR3, PHLDA1, PHLDB1, PIEZO1, PIK3AP1, PIK3C2A, PIK3CB, PIK3R6, PIM2, PIP4P2, PITPNB, PKD1, PKD2, PKNOX2, PLAGL2, PLAU, PLBD2, PLD2, PLD6, PLEK, PLPP5, PLPPR2, PLTP, PLXNA1, PLXNB1, PML, PNPLA8, PNRC2, PODXL, POLD4, POLR1B, POLR1G, POLR2A, POLR2J2, POLR3GL, POLR3H, POM121C, PON2, POU2F2, PPAN-P2RY11, PPARGC1B, PPDPF, PPFIA4, PPM1E, PPM1K, PPP1R12B, PPP1R14C, PPP2R2A, PPRC1, PRAM1, PRDM1, PRDM15, PRG2, PRKAB2, PRKACA, PRKCE, PRKD2, PRL, PROSER3, PROX1, PRPF19, PRR14, PRR5L, PRRC2A, PRRT3, PRRT4, PRSS12, PSD3, PSMC2, PSTPIP2, PTAFR, PTGES3L, PTGIR, PTGS1, PTK2B, PTPN14, PTPN22, PTPN3, PTPN9, PTPRC, PTPRE, PTPRF, PTX3, PUM2, PUS1, R3HCC1, R3HDM1, R3HDM2, RAB11FIP3, RAB27A, RAB31, RAB33A, RAB3D, RAB4A, RAB7B, RAB8B, RAET1E, RAPGEF2, RARA, RARG, RASA1, RASA4B, RASD1, RASGRP2, RASL11B, RASSF4, RAVER1, RCAN1, RCAN3, RCHY1, RCOR2, RECK, REPIN1, REXO1, RFFL, RFX7, RFX8, RHBDF2, RHOBTB1, RHOC, RHOF, RHOQ, RIC1, RIN1, RIN3, RINT1, RIPK1, RIPK3, RIPOR1, RIPOR2, RIT1, RNF141, RNF144A, RNF145, RNF170, RNF187, RNF24, RNF44, RNF5, RNFT2, ROBO3, ROS1, RPS27L, RPS6KA2, RPS6KA5, RRAGD, RRS1, RSPH3, RTN4, RTN4R, RUBCN, RUNX3, RWDD2A, RXRA, S100A11, S1PR3, S1PR5, SAMD10, SAMD11, SAMD8, SAMSN1, SAR1A, SAT1, SCAF4, SCAMP4, SCHIP1, SCPEP1, SDC4, SDF2L1, SEC11C, SEC23A, SEC61G, SEL1L3, SELENON, SELENOS, SELENOW, SELPLG, SEM1, SEMA3G, SEMA4A, SEMA6A, SEMA7A, SEMG1, SEMG2, SEPSECS, SERINC5, SERPINB1, SERPINB9, SERPINI1, SERTAD2, SESN3, SESTD1, SETD1A, SF3A2, SFXN3, SGTB, SH2D3C, SH2D4A, SH3BP5, SH3PXD2A, SHANK1, SHISA2, SHISA7, SHISAL1, SIMC1, SIPA1L1, SIRPB2, SIX4, SKI, SLA, SLC10A7, SLC12A3, SLC12A4, SLC16A10, SLC16A9, SLC17A5, SLC19A1, SLC1A3, SLC22A23, SLC25A19, SLC26A6, SLC27A3, SLC29A1, SLC29A2, SLC2A1, SLC2A14, SLC33A1, SLC35B1, SLC35B4, SLC35E3, SLC36A1, SLC39A1, SLC39A7, SLC41A2, SLC44A1, SLC50A1, SLC68A1, SLC7A1, SLC7A11, SLC7A5, SLC8A1, SLC9C2, SLCO3A1, SLCO4A1, SLFN11, SLITRK5, SLX1A, SLX1B, SMCO4, SMG7, SMIM12, SMIM24, SMIM3, SMOX, SMPD3, SMPDL3A, SNAP29, SNRNP35, SNRPD1, SNURF, SOBP, SOCS1, SOCS6, SOX12, SOX18, SP2, SPAG5, SPCS3, SPEN, SPI1, SPNS2, SPON2, SPTBN2, SPTSSA, SQLE, SRM, SRP19, SSR2, ST18, ST3GAL4, STARD4, STAT3, STAT4, STAT5A, STC2, STK39, STON1, STX11, STX5, SUCNR1, SULT1B1, SVBP, SYNPO2, SYT2, TAB1, TAF15, TAF4B, TANC2, TATDN2, TBC1D10A, TBC1D13, TBXA2R, TCEAL8, TCF23, TCP11L1, TEF, TENT5A, TERF2, TERT, TET3, TFAP2A, TGFA, TGFB2, TGFBI, TGM5, THRA, THSD7A, TIAM1, TICAM1, TIFAB, TLE1, TLE3, TLE4, TLN2, TMC6, TMED7, TMEM107, TMEM120B, TMEM121B, TMEM135, TMEM156, TMEM201, TMEM263, TMEM266, TMEM39A, TMEM53, TMEM71, TMEM86B, TMEM9, TMSB4X, TMT1A, TNFRSF10A, TNFRSF11A, TNFRSF13C, TNFRSF19, TNFSF10, TNFSF14, TNIP1, TNPO2, TNRC18, TNS1, TOP1, TP53I11, TPCN1, TPM3, TPP1, TPST1, TRANK1, TREM2, TREML1, TRERF1, TRIB1, TRIM14, TRIM36, TRIM69, TRIM9, TRMT1L, TRPM2, TRPM4, TRPS1, TSPAN32, TSPOAP1, TSPYL2, TTL, TTLL1, TTYH2, TUBA8, TWNK, TXNDC11, TYMP, UBE2F, UBE2Q2, UBE2T, UBL3, UFL1, ULBP2, ULK1, UNC119, UNC5B, UNCX, UPB1, UPK3BL1, USB1, USP14, USP18, USP31, USP36, UTP4, UTRN, VAPA, VAV3, VCAN, VDR, VIT, WAPL, WDR4, WDR45, WIZ, WNT10B, WNT7B, WT1, WWC1, XAF1, XPO5, XYLT1, YIPF5, YPEL2, YPEL5, ZBED3, ZBTB22, ZBTB38, ZBTB44, ZBTB7A, ZC3H3, ZC3H6, ZDHHC13, ZDHHC14, ZDHHC18, ZDHHC2, ZDHHC23, ZER1, ZFHX3, ZFP69B, ZNF20, ZNF219, ZNF230, ZNF276, ZNF296, ZNF347, ZNF385A, ZNF395, ZNF449, ZNF507, ZNF512B, ZNF555, ZNF556, ZNF618, ZNF672, ZNF804A, ZNF821, ZNF865, ZSCAN31, ZYX
Column: 41598_2020_59469_MOESM2_ESM.xlsx-Gene_pval_0_05_FC_1_5_NR4A_Peak-Genes
Caption: Supplementary information 2

Paper: PMC7029036 (part 1 of 2)
